Source: Rummagene, which extracts columns of genes from supplementary tables. Genes are given as human symbols even where the study used another organism, and not in the table's order.

Genes (541): AAAS AAK1 ABCB1 ABCC1 ABCC5 ACBD5 ACD ACIN1 ADAM22 ADD1 ADD3 ADGRL2 ADRM1 AFAP1 AGAP3 AGFG1 AGO2 AHNAK AJUBA AKAP1 AKAP13 ALDOC ALG13 ALX1 AMOTL1 ANAPC1 ANK2 ANKRD12 ANKRD17 ANKRD26 ANKRD54 APC APIP ARHGAP12 ARHGAP21 ARHGAP31 ARHGEF11 ARHGEF2 ARHGEF7 ARNT ARVCF ASAP1 ATP5IF1 ATP7A ATRX ATXN2L BAD BAIAP2 BCAR1 BCL9L BCLAF1 BCOR BCR BEGAIN BICD2 BLTP3A BPTF BRD1 BRIP1 BRSK1 BTBD10 C11orf96 C9orf40 CALU CAMSAP2 CASKIN2 CBFA2T2 CBLB CBX3 CBX8 CCDC137 CCDC86 CCDC88C CD44 CDC6 CDCA5 CDK12 CDK14 CDK16 CDK17 CDK18 CDK9 CDKN1B CDR2L CDYL CENPC CENPF CEP131 CEP170 CEP76 CFL2 CHAF1A CHD1 CHD6 CLASP2 CLCC1 CLSPN CLTC CNKSR2 CNOT12 COBLL1 CRAMP1 CREBZF CRTC1 CSTF2T CTDSPL2 CTNND1 CTTN CTTNBP2NL CYREN DAPK1 DBNL DCLK2 DCP1B DCX DDR2 DDX10 DDX3X DENND4C DGCR8 DLG5 DOCK7 DRD3 DYNC1LI2 E2F8 EEF1B2 EEPD1 EHBP1 EIF4H ENAH ENSA ENTR1 EPB41 EPS15L1 ERCC6 ERCC6L ERCC6L2 ERF ESYT2 EXO1 EXOC8 FAM117B FAM124A FARP1 FASN FCHO2 FIP1L1 FLNA FLNB FMN2 FOXK1 FOXO3 FRMD5 FRMD8 FSD1 FTSJ3 FUNDC2 G2E3 G3BP1 GAB2 GAPDH GATA2 GATA3 GATA4 GIGYF1 GLCCI1 GNAS GNG2 GOLGA5 GORASP2 GRIP1 GSE1 GTF2F1 GTSE1 GYS1 H1-0 H1-3 H4C1 HDAC4 HDAC7 HDAC9 HDGFL3 HERC1 HIRA HIRIP3 HJURP HNRNPA2B1 HNRNPH3 HNRNPL HSPH1 HUWE1 ICE2 INA INCENP INSM2 IQSEC1 IRS2 ISCU ISL1 ISL2 ISLR2 ITPKB JMY KBTBD11 KCNH1 KDM5A KIAA1143 KIF18B KIF1A KIF21A KIF26B KLC2 KLF16 KLHL22 KMT2A KMT2D KTN1 LARP1 LARP4B LBR LIMA1 LIMCH1 LIMK1 LMNA LMNB1 LMO7 LPIN2 LRCH1 LSM14B MAF1 MAP1A MAP1B MAP1S MAP3K1 MAP3K2 MAP3K3 MAP6 MAP7D1 MAPK1 MAPK14 MAPK3 MAPK7 MARCKS MARCKSL1 MARK3 MAST2 MAX MCM2 MCM4 MCM6 MCMBP MECOM MED26 MICAL3 MICALL1 MIDEAS MIER1 MKI67 MLF1 MORC2 MPDZ MPHOSPH8 MSANTD3 MSL3 MTCL3 MTFR1 MTMR12 MTMR9 MTX1 MYBBP1A MYCBP2 MYO18A MYO9B MZT2A NACAD NAP1L1 NASP NAV2 NCAPH NCK2 NCKAP5L NCOA2 NCOA7 NCOR2 NEFM NEK1 NELFE NES NF1 NFATC2IP NFIC NFIX NHSL3 NIFK NOAZFP NOL4L NOM1 NOP53 NOP58 NOPCHAP1 NPM3 NRDC NSFL1C NUBP1 NUFIP2 NUMA1 NUMB NUMBL NUP160 NUP214 OCIAD1 OTUD5 OXSR1 PAFAH1B2 PAK4 PAK6 PARG PARP12 PBRM1 PCDHB6 PCM1 PCNX3 PDAP1 PEAK1 PELP1 PER1 PGK1 PGM1 PHACTR1 PHACTR4 PHF20 PHF21A PHLDB1 PHOX2A PHRF1 PI4KA PIAS1 PIKFYVE PIMREG PIP5K1A PKMYT1 PKN1 PLCH1 PLEC PLEKHA2 PLEKHA6 PLPP6 PPIG PPM1B PPME1 PPP1R12A PPP1R13L PPP1R14A PPP1R18 PPP1R9A PPP2R5E PRICKLE1 PRKD2 PRKDC PROX1 PRP4K PRPF38A PRPF40A PRR36 PRRC2A PRRC2B PRRC2C PRRT4 PRUNE2 PSD2 PSME3 PTK2 PTPN1 PTPN11 PTPN21 PTPRU RAB13 RAB2A RABEP1 RABGEF1 RALBP1 RALGAPA1 RALGPS2 RANBP2 RANGAP1 RAPGEF6 RASSF8 RB1 RBL1 RBMX RBMXL1 RC3H2 RCHY1 REPS1 RET RFX7 RIC8A RIF1 RMDN3 RMI1 RNPEP ROCK1 ROCK2 RPL21 RPL24 RPL27A RPL29 RPS11 RPS14 RSF1 RTN4 RUNX1T1 RYBP SAMD11 SATB1 SCLY SCRIB SDCBP SEC16A SEC22B SEC23IP SETD1B SF1 SFSWAP SH3BP4 SH3KBP1 SH3PXD2A SH3PXD2B SHB SHC3 SHPRH SIRT2 SIX3 SLAIN2 SLC26A2 SLC38A1 SLC4A1AP SLC4A7 SLC6A15 SLCO4A1 SLU7 SMG7 SNIP1 SNRPD2 SOWAHC SPAG9 SPEN SPTBN1 SQSTM1 SRRM2 SRRM4 SRRT SRSF1 SRSF12 SRSF9 SSBP4 STAU1 STEAP2 STIP1 STK4 STMN1 STOX2 STRIP1 STX5 SUCO SUZ12 SYNPO2 SZRD1 TANC2 TBC1D10B TBC1D16 TBC1D23 TBC1D4 TBC1D5 TBX2 TCF12 TCF4 TERF1 TGFB1I1 THRAP3 TIAM1 TJP2 TK1 TLE3 TLE4 TMEM121B TNIK TNS1 TNS3 TOP2B TOR1AIP1 TP53I11 TPI1 TPR TPX2 TRIM24 TRIM28 TRIM33 TRIOBP TSC22D4 TTC7A TWIST1 UBAP2L UCK2 UHRF2 UNC5B UNG USP36 USP4 USP6NL VGF VGLL4 VIM VPS41 VRK3 WASF2 WEE1 WNK1 WRAP53 WWC2 WWC3 XRN2 YBX1 ZBTB21 ZC3H13 ZCCHC8 ZFC3H1 ZFHX3 ZMYND8 ZNF136 ZNF219 ZNF276 ZNF280B ZNF292 ZNF335 ZNF428 ZNF608 ZNF652 ZNF853 ZNRF2 ZZEF1
Column: mmc4.xlsx-Phos-sites_Reg-Gene_names; mmc4.xlsx-Phos-sites_Reg-Gene_names_1
Caption: threonine (1544), or tyrosine (92) in the peptide sequence (Figures S4B and S4C and **Table S3**)  Table S3. TMT 24 hr phosphoproteome list of identified and regulated phosphorylation sites, related to Figures 4, 5, and S4

Genes (869): AAGAB AATF ABCB1 ABCB5 ABCB7 ABCB8 ABCC4 ABHD10 ABRAXAS2 ACAA1 ACADM ACAP1 ACAT1 ACSL3 ACYP1 ADAM22 ADD3 ADGRL2 ADI1 ADSS2 AFF4 AGO1 AGO2 AGPAT1 AHCYL1 AHNAK AK1 AK3 AK4 AKT2 ALCAM ALDH18A1 ALDH1A3 ALDH9A1 ALDOC ALPK3 AMPD2 ANKMY2 ANKRD44 ANKRD52 ANXA4 ANXA6 AP1G1 AP1G2 AP1M1 AP1S1 AP1S2 APOC3 ARAP3 ARF6 ARGLU1 ARHGAP17 ARHGAP36 ARHGEF2 ARID3A ARMC9 ARPP19 ARVCF ASAH1 ASAP1 ASCC3 ASL ATE1 ATP6V0A2 ATP6V1B2 ATP6V1H ATP7A ATRAID ATRX ATXN10 ATXN7L3B BAG4 BAIAP2 BICD2 BIRC5 BRCA2 BRMS1 BUB3 C17orf75 C18orf32 C8orf33 CAAP1 CACNA2D1 CAD CADM1 CALM1 CALML3 CALR CAND1 CAPNS1 CBFB CBL CBX2 CCDC50 CCDC88C CCNA2 CCND1 CD151 CD63 CDAN1 CDC27 CDC34 CDC42BPA CDCA8 CDK16 CDK2 CDK4 CDK6 CDKN1C CELF1 CENPF CENPU CEP250 CEP78 CHEK1 CHGA CHGB CHKA CHMP1B CHMP3 CHMP7 CHP1 CHPF CHST14 CHUK CHURC1 CIRSR CISD2 CIT CIZ1 CLGN CLIC4 CMC1 CNN2 CNNM1 CNOT12 CNOT8 CNP CNPY4 CNTN1 COA1 COL7A1 COLGALT1 COMMD1 COMMD6 COMMD8 COQ9 COX6A1 CPOX CPPED1 CPT2 CRABP2 CRADD CREB1 CRIPT CRKL CSDE1 CSNK1A1 CSRP1 CTCF CTSB CTSD CUL4A CUL4B CUX2 CYB5A CYFIP1 CYFIP2 CYGB CYP26A1 CYP26B1 DCAF15 DCK DCLK2 DCX DCXR DDAH1 DDX10 DDX47 DDX49 DDX55 DDX56 DEGS1 DHPS DLK1 DMAC2 DMXL2 DNAH11 DNAJC6 DNAJC9 DOHH DPP7 DPY30 DUS1L DUSP3 DUT DYNC2H1 DYNLT1 ECH1 ECT2 EGFR EHD4 EIF1AD EIF2AK1 EIF2AK2 EIF2AK3 EIF4EBP2 EIF4H ELL ELP1 EMC7 EML4 ENDOG ENG ENO1 EPHA2 EPHB2 EPN1 ERCC4 ERI1 ERI3 EVPL EXOC1 EXOC4 EXOC7 FADS1 FAM114A1 FAM117B FAM120B FAM20B FAM3C FAR1 FARP2 FBLL1 FBLN1 FCF1 FDFT1 FIGNL1 FKBP1A FKBP2 FLNB FLVCR1 FLYWCH2 FNBP1L FOXK1 FPGS G3BP1 GALM GALNT7 GATA2 GATC GCH1 GCLM GCSH GINS4 GIPC1 GLCCI1 GLO1 GLTP GNE GNG2 GNG5 GNG8 GNS GORASP2 GPATCH4 GPN1 GPRASP2 GRB2 GSPT1 GSPT2 GTF2A1 GTF2A2 GTPBP10 GXYLT1 GYS1 H1-0 HARS2 HAUS5 HAUS6 HBA1 HDGFL3 HECTD1 HELLS HERPUD2 HGH1 HGS HIGD1A HIRIP3 HLTF HMBS HMGN3 HMMR HNRNPA2B1 HNRNPUL1 HOMER1 HOXC9 HPCAL4 HRAS HSBP1 HSD17B11 HSP90AA1 HSPA13 HSPA5 HYOU1 ICA1 IDH1 IFIT5 IFT25 IGF1R IGFBP2 IGFBPL1 IMP4 INCENP ING4 ING5 INSM2 INTS14 INTS15 IREB2 IRF2BP2 ISG20L2 ISL1 ISLR2 ISOC1 ISX ISYNA1 ITCH ITGA2 ITGAV ITGB5 ITPR1 ITPRIP IVNS1ABP KANSL3 KAT8 KATNA1 KATNAL1 KBTBD6 KCTD12 KCTD3 KCTD5 KDM2A KDM2B KDM3A KHSRP KIDINS220 KIF17 KIF19 KIF22 KIF23 KIF26B KIF2B KIF4A KIFBP KIFC1 KLHL13 KTN1 L1CAM L3MBTL2 LAMC1 LBR LENG8 LGALS3BP LHPP LHX9 LIG1 LIMA1 LIMCH1 LMAN1 LPIN1 LPP LRRC58 LSM12 LSM14A LYAR LYRM4 MAD2L1 MAGEA3 MAGI1 MAK16 MAP7D3 MAPK8 MARCKS MARCKSL1 MARF1 MARK2 MBTD1 MCC MCFD2 MCM10 MCM2 MCM3 MCM4 MCM5 MCM6 MCM7 MEA1 MEAF6 MED29 MED31 MEMO1 MGRN1 MGST3 MIER1 MIS18A MIX23 MKI67 MLLT1 MLLT11 MMGT1 MMUT MORF4L1 MPDZ MPG MPHOSPH6 MPV17 MRFAP1 MRPL28 MRPL40 MRPL45 MRPL53 MRPS11 MRPS25 MRPS35 MSI2 MTERF1 MTHFD2 MYCBP2 MYDGF MYO18A NAA35 NAP1L1 NAP1L4 NAPB NARS2 NBAS NCALD NCAPG2 NCKAP1 NCKIPSD NCOR2 NCS1 NDC80 NDUFA13 NDUFA2 NDUFA3 NDUFV2 NDUFV3 NECAP2 NEFH NEFL NEK7 NELFA NEMP2 NEO1 NEURL4 NF1 NGDN NHP2 NMT2 NMU NOL8 NOVA1 NPY NQO1 NR2C2 NSMCE1 NT5C1A NT5C2 NT5DC2 NUDCD3 NUP35 NUP54 NUP58 NUSAP1 NXN OARD1 OCRL OGA OLA1 OSBPL8 OSTC OTUD6B OTUD7B PACSIN2 PAICS PAK1 PAK3 PALLD PALM2AKAP2 PANK2 PARP2 PARS2 PBK PCLAF PCM1 PCSK1N PCYOX1 PCYOX1L PDAP1 PDCL PDE3A PDIA4 PDK1 PDLIM3 PDRG1 PDZD4 PEA15 PEG10 PEPD PEX14 PFKFB2 PFKFB3 PFKM PGK1 PHKA1 PHOX2A PHOX2B PHYHIPL PICALM PIMREG PINX1 PIP4K2C PITPNC1 PKP3 PLCB3 PLD3 PLEKHA6 PLK1 PLOD3 PLS3 PMM2 PNMA1 POGLUT3 POLG POLR1B POLR1D POLR2L POLR3B POLR3C PON2 POP1 POU2F1 PPCS PPIB PPIL1 PPP1R10 PPP2R2A PPP3CA PPT2 PRCP PREPL PROX1 PRRC2B PRRT4 PRSS12 PSAT1 PSMA2 PSMA7 PSMD9 PSME2 PSMG2 PSPH PTGFRN PTPMT1 PTPN1 PTPN11 PTPN12 PTRH1 PTRH2 PURB PUS1 PXDN PYGB PYROXD1 QKI QRICH1 QTRT1 RAB14 RAB39B RABAC1 RABEP1 RABL3 RACGAP1 RAD18 RAD51 RANBP10 RANBP9 RAPGEF2 RASA1 RBBP7 RBMX2 RBP1 RC3H1 RC3H2 RCC1 RCC1L RDH11 RELA RELCH RET REXO2 REXO4 RHBDD2 RIMOC1 RIOX2 RNASEH1 RNF14 RNF168 RNF181 RNF20 RNF25 RNF40 ROMO1 RP2 RP9 RPA2 RPF2 RPIA RPL29 RPL37 RPLP1 RPS15 RPS27 RPS27L RPS28 RRM1 RRM2 RRP8 RSBN1 RSPRY1 RSRC1 RSU1 RTCA RTF1 RTKN RTL1 RTTN RWDD1 S100A11 SAC3D1 SAMD11 SAP130 SAPCD2 SCAPER SCD SCG2 SCML2 SCOC SCP2 SCPEP1 SCRIB SCRN3 SDCBP SDF2 SDF4 SEC13 SEC16A SEC22B SEC31A SEMA3C SEPHS1 SESTD1 SETD3 SF3B4 SF3B6 SGO2 SH3BGRL SH3BP4 SHC1 SHCBP1 SHD SHOC2 SINHCAF SIRAL1 SIRT1 SKA3 SLBP SLC1A5 SLC39A14 SLC6A15 SLIRP SMAP2 SMC1A SMC1B SMC3 SMC6 SMTN SMYD3 SORD SOX11 SOX4 SPC24 SPCS3 SPTLC1 SPTY2D1 SRC SRGAP2 SRR SRSF9 SSR1 STAC STAM STAT5B STK33 STK38L STMN3 STOX2 STRIP1 STRIP2 STRN3 STT3B STX18 STX1A STX8 SUGP1 SUMO4 SWAP70 SYNE3 TACC3 TAF8 TAGLN3 TALDO1 TARS2 TASOR2 TBL3 TBX2 TBX3 TCF12 TCF4 TDG TECR TENM3 TERF2 TFAM TFAP2B TFAP2D TFDP1 TFPI2 THAP11 THEMIS2 TIAM2 TIMM10 TIMM22 TIPE1 TJP2 TK1 TLE1 TLE3 TLE4 TLX2 TM9SF3 TMBIM6 TMED2 TMED4 TMED5 TMED9 TMEM214 TMEM263 TMEM35A TMOD1 TMTC3 TMX2 TMX3 TNFAIP8 TNRC6B TNRC6C TNS3 TOLLIP TOM1L1 TOMM20 TONSL TOP2B TOP3A TPI1 TPPP3 TPRG1L TRAFD1 TRAPPC2L TRIAP1 TRIM24 TRIM3 TRIM33 TRIR TRPC1 TRUB1 TSEN15 TSN TSNAX TSPO TTF2 TTI1 TTK TUBGCP4 TUSC2 TWF1 TWF2 TWIST1 TYMS U2AF2 UBAP1 UBE2B UBE2C UBE2K UBE2S UBE4A UBFD1 UBL4A UBXN7 UCK2 UFC1 UHRF1 UHRF2 UNC5B UQCC2 UQCRB URB1 URGCP URI1 USO1 USP16 USP34 UTP25 VANGL2 VASP VCL VIM VKORC1L1 VPS26C VPS35L VPS37A VPS37C WARS1 WASF2 WASL WBP4 WDR4 WDR7 WDR70 WDR74 WDR76 WRNIP1 XPNPEP1 XRN1 XRN2 YAP1 YTHDC2 YWHAZ ZC3HAV1L ZCCHC3 ZFPM1 ZHX3 ZMYM1 ZNF121 ZNF286A ZNF362 ZNF428 ZNF445 ZNF462 ZNF521 ZNF536 ZNF595 ZNF622 ZNF687 ZNF706 ZWILCH ZWINT ZZEF1
Column: mmc5.xlsx-TMTproteome_Reg-Gene_names; mmc5.xlsx-TMTproteome_Reg-Gene_names_1
Caption: and 6. The same analysis was carried out for the proteome (Figure S4G and **Table S4**)  Table S4. TMT 24 hr proteome list of identified and regulated proteins, related to Figures 4 and S4

Genes (1001): ABCB1 ABCC1 ABCC4 ABCF1 ABTB3 ACTR10 ACTR2 ACTR6 ADD1 ADNP ADRM1 AFG2A AHCTF1 AKAP1 AKAP8L AKAP9 ALDOA AMD1 ANGPTL3 ANKRD46 ANP32E ANXA6 ANXA7 AP1M1 AP2B1 AP3B2 APLF APP APPBP2 ARAP3 ARCN1 ARFIP1 ARHGAP1 ARHGDIA ARHGEF40 ARID1A ARIH1 ARIH2 ARL4C ARL6IP4 ARL8B ARMC1 ARPC2 ARPC3 ARPC5 ARRB2 ASNS ASXL1 ATF7IP ATP1A1 ATP2C1 ATP6V0D1 ATP6V1E1 ATRX ATXN10 ATXN2L ATXN3 AZI2 BABAM2 BAG5 BAG6 BARD1 BAX BCLAF1 BET1 BICD2 BIRC2 BIRC6 BLVRA BRD8 BTBD2 BTF3 BTRC BUB1B BUD31 BZW1 C18orf32 CACYBP CALD1 CALM1 CAMK4 CAMSAP1 CAND1 CAP1 CAPRIN1 CBFA2T2 CBX3 CBX5 CCAR2 CCDC12 CCDC138 CCDC14 CCDC167 CCDC50 CCDC71L CCNB2 CCND1 CCP110 CCT3 CCT5 CCT7 CCT8 CD81 CDC16 CDC27 CDC34 CDC37 CDC42 CDC7 CDC73 CDCA7L CDK13 CDK5 CDK5RAP2 CDK6 CDKN1C CDKN2AIP CDV3 CEBPZ CELF3 CENPF CENPH CENPK CENPO CENPU CEP131 CEP162 CEP170 CEP290 CEP44 CEP78 CETN2 CFL1 CHAMP1 CHCHD3 CHD4 CHD8 CHEK1 CHGA CHML CHMP5 CHMP7 CHORDC1 CHRNA3 CISD1 CKAP2 CKS1B CLIC4 CLINT1 CLTC CLUH CMPK1 CMSS1 CNN3 CNOT4 CNOT8 CNOT9 CNP COG4 COMMD4 COPA COPB1 COPE COPG2 COPS3 COPS5 COPS7B COPS9 COPZ1 COX7A2 CPLX2 CPNE3 CPSF2 CPSF7 CRIP2 CRIPT CRMP1 CSDE1 CSNK2A1 CTNND1 CUEDC2 CUL3 CUL4A CUL7 CUX1 CWF19L1 CYB561 CYB5A CYB5R3 CYCS CYFIP1 CYGB CYP51A1 DAG1 DBN1 DBNL DCAF5 DCAF6 DCLRE1A DCTN2 DCUN1D1 DDB1 DDC DDI2 DDX39B DDX46 DDX5 DEK DFFA DHCR24 DHFR DHPS DHRS7 DHX15 DLG3 DLG5 DLK1 DNAJA1 DNAJB2 DNAJB6 DNAJC7 DNAJC9 DNM1L DNMT1 DNMT3A DNTTIP2 DPYSL2 DPYSL3 DPYSL5 DRG1 DSTN DYNC1H1 DYNLL2 DYNLT1 DZIP3 EAPP EBNA1BP2 EDRF1 EEF1A2 EEF1B2 EEF1D EEF1G EGLN1 EIF1AD EIF2S2 EIF2S3 EIF3A EIF3B EIF3E EIF3G EIF3I EIF3J EIF3K EIF3L EIF3M EIF5B ELAVL1 ELAVL3 ELOC EMC4 EMD ENO1 ENSA EPB41 EPB41L5 EPN1 EPRS1 EPS15 EPS15L1 ERGIC3 ESD EXOC4 EXOSC8 FADS1 FADS2 FAF1 FAM114A1 FAM234A FAM50A FAR1 FASN FIBP FKBP3 FOXK1 FRS2 FSCN1 FTSJ3 FUBP1 FUBP3 FYTTD1 G3BP1 GABARAP GAP43 GAPDH GAR1 GAREM1 GATA2 GBE1 GCN1 GDI2 GGA3 GID8 GIGYF2 GJC1 GKAP1 GLMN GNA12 GNAQ GNAS GNG12 GNG7 GNL2 GOLGA7 GOLGB1 GOLPH3L GPATCH4 GPATCH8 GRB2 GSTP1 GTF2E2 GTF2I H1-10 H1-2 H1-4 H1-5 H1-6 H2AC18 H2BC13 H2BC14 H4C1 HARS1 HAUS3 HBS1L HCFC1 HDGF HDGFL2 HDGFL3 HECTD1 HEMK2 HERC2 HGS HIF1A HIP1 HK2 HM13 HMGA1 HMGB2 HMGB3 HMGN2 HNRNPA1 HNRNPAB HNRNPC HNRNPD HNRNPDL HNRNPF HNRNPK HNRNPLL HNRNPR HNRNPU HNRNPUL1 HPCAL1 HSBP1 HSD17B7 HSP90AA1 HSP90AB1 HSPA8 HSPH1 HTATSF1 HTT HUWE1 ICA1 IFT25 IFT81 IGF2BP3 IL17RD ILF2 ILF3 ILRUN IMPDH2 INTS7 IQCB1 IRF2BP2 ISYNA1 ITGB1 JOSD1 JPT1 KCTD10 KCTD3 KDM1A KDM2A KDM3A KDM3B KDM5B KHNYN KHSRP KIF11 KIF1A KIF21A KIF22 KIF23 KIF4A KIF5B KIF5C KLHDC4 KPNA1 KPNA2 KPNA6 KTN1 LAMB1 LAMC1 LAPTM4A LARP1 LARS1 LDAH LDHA LDHB LEO1 LGALS1 LGALS8 LLPH LMNA LMNB1 LMNB2 LRRC49 LRRC59 LRRCC1 LRRFIP1 LRWD1 LSM12 LSM14B LSM7 LSS LTA4H LTV1 LYN LYPLA1 MAB21L1 MACROH2A1 MACROH2A2 MAD1L1 MAD2L1 MAGED1 MAGED2 MAP1B MAP2 MAP2K7 MAP3K1 MAP4 MAPRE1 MARCKS MATR3 MCM10 MCM2 MCM4 MCM6 MCM7 MCMBP MCTS1 MED10 MED4 METTL2A MEX3A MFN1 MIB1 MICAL1 MID1IP1 MINDY2 MIX23 MKI67 MKLN1 MND1 MOB3A MORC3 MORF4L1 MRTO4 MSI2 MSN MTA2 MTCL2 MTDH MTF2 MTPN MTR MTREX MTX1 MXRA7 MYBL2 MYCBP2 MYH10 MYL6 MYO1B MYSM1 N4BP1 NAA35 NAP1L4 NAPA NASP NCAM1 NCBP1 NCS1 NDUFB10 NDUFB6 NECTIN1 NEDD8 NEK7 NEK9 NES NF2 NFIB NGLY1 NIN NISCH NOAZFP NOC2L NOL11 NONO NPLOC4 NPM1 NSFL1C NSMCE2 NUB1 NUCLEOLIN NUDCD3 NUDT21 NUDT5 NUMA1 NUP153 NUP155 NUP214 NUP98 OBI1 OCRL OFD1 OGFOD1 OLA1 OPTN OSBPL8 OTUB1 OTUD5 OTULIN PABPC1 PABPC4 PAICS PANK3 PARK7 PARP1 PBDC1 PCBP1 PCLO PCM1 PCNX3 PDAP1 PDCD5 PDCL PDE12 PDIA6 PDZD11 PEA15 PEG3 PEX19 PEX5 PFDN1 PFDN2 PFDN5 PFKL PFN1 PGD PGK1 PGRMC2 PHB2 PHC2 PHF14 PHGDH PHIP PHKB PHOX2B PHYHIPL PI4K2A PIAS4 PIBF1 PIK3C2A PIK3C2B PIK3C3 PIK3R2 PIK3R4 PIN1 PIN4 PJA1 PJA2 PKM PKN2 PLAA PLEKHJ1 PLXNA1 PML PMS2 PNMA1 PNMA8A POLI POLR1D POLR2A POLR2B POLR3B PPA1 PPA2 PPCS PPDPF PPIA PPID PPIL1 PPM1G PPP1R12A PPP2CB PPP2R1A PPP2R5E PPP3CA PRAF2 PRC1 PREPL PRKDC PRMT1 PRPF19 PRPF3 PRPF8 PRRC2C PSAP PSIP1 PSMA4 PSMA6 PSMA7 PSMB2 PSMC2 PSMC3 PSMC4 PSMD1 PSMD10 PSMD12 PSMD2 PSMD3 PSMD4 PSMD8 PSMD9 PTBP1 PTGES3 PTMA PTMS PTPRF PTS PUM1 QRICH1 RAB11B RAB18 RAB2A RAB2B RAB3C RAB3GAP2 RAB7A RABAC1 RABGEF1 RABGGTB RAD18 RAD23A RAD23B RAD50 RAD51 RANBP1 RANGAP1 RBBP6 RBCK1 RBM22 RBM33 RBM34 RBM39 RBMS1 RBP1 RBSN RCBTB1 RCC2 RDX RECQL RERE RFC1 RFC4 RFC5 RGS5 RHEB RHOA RHOBTB3 RINT1 RIOK3 RLIM RMDN3 RMND5A RNASEH2A RNF13 RNF146 RNF166 RNF167 RNF168 RNF216 RNF220 ROCK2 RORB RPA1 RPA2 RPL10 RPL12 RPL13 RPL14 RPL15 RPL18 RPL19 RPL23A RPL27A RPL28 RPL29 RPL30 RPL35 RPL35A RPL37A RPL4 RPL6 RPL7 RPL7A RPL7L1 RPL8 RPL9 RPN1 RPS17 RPS19 RPS2 RPS20 RPS25 RPS27 RPS27A RPS3 RPS3A RPS6KC1 RPS7 RPS8 RPS9 RRM2 RRP12 RRP15 RSF1 RSL1D1 RTF1 RTL1 RTN3 RTRAF RUVBL1 RUVBL2 RYBP S100A10 S100A11 S100A6 SAFB2 SAMM50 SAP18 SAP30BP SART1 SBNO1 SCAF1 SCAMP3 SEC23IP SEC31A SEC61G SEPHS1 SERBP1 SERF2 SET SF3A1 SF3A3 SF3B1 SF3B2 SF3B3 SF3B6 SFPQ SGPL1 SGTA SH3BP5L SH3GLB1 SIAH2 SIN3A SIRT1 SKP1 SLC18A1 SLC1A4 SLC20A1 SLC39A10 SLC39A6 SLC3A2 SLK SMARCA1 SMARCA4 SMARCAD1 SMARCC1 SMARCC2 SMARCE1 SMC1A SMC3 SMC5 SMC6 SND1 SNRNP200 SNRPA1 SNRPC SNRPD2 SNU13 SNW1 SNX7 SPAG9 SPART SPEN SPRTN SQLE SQSTM1 SRP14 SRP54 SRP72 SRPK2 SRPRB SRRM1 SRSF1 SRSF9 SS18 SSB STAM STAM2 STAMBP STARD3NL STAT3 STIP1 STMN1 STMN2 STMN3 STRA6 STRN3 SUB1 SUMO2 SUMO3 SUMO4 SUN1 SUPT16H SUPT6H SYAP1 SYNCRIP SYT4 TACC3 TAGLN2 TALDO1 TAOK1 TARS1 TAX1BP1 TBC1D10B TBC1D31 TBCA TCAF1 TCEAL4 TCERG1 TCP1 TERF2IP TFIP11 TIMM10 TIMM8B TIMM9 TIPRL TK1 TKT TMA7 TMOD1 TMPO TMX1 TNKS TNPO1 TNPO3 TNRC18 TOM1L2 TOMM20 TOMM70 TOP2A TOPORS TOR1AIP2 TP53 TP53BP2 TPD52L2 TPI1 TPM3 TPM4 TPR TPX2 TRAF7 TRAFD1 TRIM2 TRIM24 TRIM28 TRIM32 TRIP11 TRIP12 TRIP4 TSPYL5 TTC1 TXN TXNDC9 TXNL1 U2SURP UBA1 UBA3 UBA6 UBAC1 UBAP2L UBE2H UBE2I UBE2K UBE2L3 UBE2M UBE2O UBE2S UBE2T UBE2V1 UBE2Z UBE4B UBL4A UBL5 UBL7 UBQLN1 UBQLN4 UBR1 UBR4 UBR7 UBTF UBXN1 UBXN2A UBXN2B UBXN7 UBXN8 UCHL5 UCK2 UHRF1 UHRF2 UPF1 USP1 USP11 USP13 USP14 USP16 USP20 USP25 USP37 USP38 USP48 USP5 USP9X UTP3 UTP4 VAPA VARS1 VAT1 VCL VCP VCPIP1 VIM VPS13A VPS35 VSNL1 VTI1B WAPL WASHC4 WBP11 WDR45B WDTC1 WRAP73 WRNIP1 XIAP XPC XPR1 XRCC4 XRCC5 XRCC6 YARS1 YKT6 YWHAB YWHAE YWHAG YWHAQ YWHAZ ZBTB5 ZC3H14 ZC3HAV1L ZEB2 ZFAND6 ZFYVE16 ZMYM3 ZMYM4 ZNF281 ZNF326 ZNF706 ZNHIT3 ZNRD2 ZUP1 ZWINT
Column: mmc3.xlsx-Ubi-sites_Reg-Gene_names
Caption: significantly regulated, with 437 sites being downregulated by Cbl/Cbl-b knockdown and 1123 being upregulated (**Table S2**)  Table S2. SILAC 24 hr ubiquitylome list of identified and regulated ubiquitin sites, related to Figures 2 and S3

Paper: PMC8050387 (part 1 of 2)
